Paper: PMC12769604 (part 2 of 3)
Source: Rummagene, which extracts columns of genes from supplementary tables. Genes are given as human symbols even where the study used another organism, and not in the table's order.

Column: 13402_2025_1147_MOESM6_ESM.xlsx-Table_S4_3_Venn-TCGA_diff_Wilcoxon
Genes (2452): A4GALT AACS AARS2 ABCA3 ABCA7 ABCC1 ABCC10 ABCC4 ABCC5 ABCD1 ABCF2 ABHD12 ABHD17C ABHD4 ABLIM2 ACACA ACBD6 ACE ACHE ACLY ACP4 ACSL4 ACSL6 ACSM1 ACSS1 ACTG2 ACTL8 ACTN2 ACYP1 ADA ADAM12 ADAM15 ADAM23 ADAM9 ADAMDEC1 ADAMTS10 ADAMTS12 ADAMTS16 ADAMTS7 ADAMTS9 ADAMTSL5 ADAT2 ADCK5 ADCY6 ADGRG1 ADGRG2 ADGRG5 ADGRL1 ADISSP ADM2 ADRA2C AFP AGAP1 AGBL2 AGBL3 AGBL5 AGO2 AGRN AHNAK2 AIF1L AIFM2 AJM1 AKAP8L AKIP1 AKR1B10 AKR1B15 AKR1C2 AKR1C3 ALDH3A1 ALDOA ALOX15B ALPI ALPK3 ALS2CL ALYREF ANAPC7 ANGPT1 ANGPT2 ANKFN1 ANKRD13B ANKRD13D ANKRD27 ANKRD29 ANKRD52 ANKRD65 ANKRD9 ANKS3 ANKS6 ANKZF1 ANLN ANO10 ANO9 ANXA13 ANXA2 ANXA2R AP1G2 AP3M2 AP4M1 AP5Z1 APLN APLP1 APOBEC3B APOC2 APOD AQP10 AQP8 ARFGEF3 ARG2 ARHGAP11A ARHGAP33 ARHGAP39 ARHGAP4 ARHGEF11 ARHGEF16 ARHGEF2 ARHGEF3 ARHGEF37 ARHGEF39 ARID3A ARL16 ARL2 ARL4A ARMC12 ARRDC2 ARSI ASAP1 ASAP2 ASAP3 ASF1B ASIC1 ASIC3 ASPH ASPHD1 ASPM ASPSCR1 ASRGL1 ATAD2 ATAD3B ATAD5 ATAT1 ATP13A2 ATP1A1 ATP1A2 ATP1B1 ATP1B3 ATP6AP1 ATP6V1C1 ATP6V1E2 ATP8B3 ATXN7L2 ATXN7L3 AUNIP AURKA AURKB AVIL AXIN2 B3GALNT1 B3GALNT2 B3GNT3 B3GNT5 B4GALNT1 B4GALNT2 B4GALT3 B4GALT7 B9D1 BAG2 BAHCC1 BAIAP2L2 BAK1 BARD1 BATF BAX BBC3 BCAM BCAN BCAP31 BCAS1 BCAS4 BCAT1 BCAT2 BCL2L12 BCL6B BCL9 BCL9L BCORL1 BEND3 BEX2 BFSP1 BHLHA15 BICDL1 BIK BIRC3 BIRC5 BIRC7 BLM BLOC1S3 BLTP2 BLVRA BMF BMP4 BMP8B BOLA1 BOLA3 BOP1 BORA BORCS8 BRCA1 BRD9 BRICD5 BRIP1 BRME1 BRSK1 BSG BSPRY BTN2A2 BUB1 BUB1B BZW2 C12orf75 C14orf132 C14orf93 C19orf25 C1QL1 C1QTNF12 C1QTNF3 C1QTNF6 C1orf198 C1orf35 C1orf74 C20orf204 C20orf96 C21orf58 C3orf18 C3orf62 C4orf46 C5AR2 C5orf34 C5orf46 C6orf52 C8orf33 C8orf76 C9orf152 C9orf40 CA12 CA4 CA5B CABIN1 CABLES2 CABYR CACNB3 CACNG4 CACYBP CAD CAMK2N2 CANT1 CAP2 CAPG CAPN10 CAPN12 CAPN2 CAPN8 CAPS CARNS1 CASP2 CASQ2 CASTOR2 CAVIN3 CBFA2T2 CBLN1 CBR3 CBX1 CBX2 CBX4 CBX8 CCDC102B CCDC107 CCDC134 CCDC137 CCDC138 CCDC14 CCDC142 CCDC15 CCDC163 CCDC167 CCDC170 CCDC187 CCDC191 CCDC24 CCDC28B CCDC34 CCDC77 CCDC80 CCDC86 CCDC88A CCDC93 CCDC97 CCDC9B CCER2 CCHCR1 CCL13 CCL15 CCL20 CCL25 CCL26 CCL28 CCN3 CCNA2 CCNB1 CCNB2 CCND2 CCNE1 CCNE2 CCNF CCNO CCNP CCSAP CCT3 CCT5 CCT6A CD109 CD151 CD200 CD24 CD248 CD320 CD34 CD58 CDC20 CDC25A CDC25B CDC25C CDC45 CDC6 CDC7 CDCA2 CDCA3 CDCA4 CDCA5 CDCA7 CDCA8 CDH11 CDH16 CDH24 CDH6 CDIN1 CDK1 CDK16 CDK4 CDK5 CDK5R1 CDK5RAP3 CDKN2A CDKN2B CDKN2C CDKN3 CDPF1 CDT1 CEACAM19 CEACAM20 CEBPA CEL CELSR1 CELSR3 CEMIP CENATAC CENPA CENPE CENPF CENPH CENPI CENPK CENPL CENPM CENPO CENPQ CENPU CENPW CENPX CEP131 CEP19 CEP250 CEP295 CEP41 CEP55 CEP72 CEP85 CEP89 CERCAM CGREF1 CHAF1A CHAF1B CHD3 CHEK1 CHEK2 CHGA CHGB CHKA CHML CHN1 CHODL CHST1 CHST10 CHST11 CHTF18 CIART CIB2 CILK1 CIP2A CIZ1 CKAP2 CKAP2L CKAP4 CKB CKS1B CKS2 CLCN2 CLCN7 CLDN15 CLDN7 CLDND2 CLEC2L CLGN CLIC1 CLIC3 CLIP2 CLK2 CLN6 CLSPN CLSTN1 CLTCL1 CMTM4 CNFN CNIH3 CNIH4 CNN1 CNNM1 CNPY2 CNTNAP1 COA6 COCH COG2 COL11A1 COL15A1 COL1A1 COL1A2 COL21A1 COL22A1 COL2A1 COL4A1 COL4A2 COL5A1 COL5A2 COL5A3 COL6A3 COL7A1 COL8A1 COL9A2 COL9A3 COLEC12 COMMD4 COMMD5 COMP CORO2A COX19 COX4I2 COX6C COX7B2 COXFA4L2 COXFA4L3 CPAP CPD CPE CPLX1 CPLX2 CPNE5 CPNE7 CPSF1 CPSF4 CPXM1 CRACDL CRACR2B CRAMP1 CREB3L1 CREB3L4 CRELD1 CRELD2 CRIP3 CRIPTO CRLF1 CRMP1 CROCC CRYBA2 CRYBG2 CRYGS CS CSAG1 CSAG3 CSKMT CSNK1E CSNK2B CSPG4 CSPP1 CSRP2 CST1 CST2 CSTB CSTF2 CSTPP1 CTAG2 CTHRC1 CTLA4 CTNNA2 CTSA CTSK CTSV CTXN1 CUEDC1 CUL7 CUL9 CXCL17 CYB561 CYB561D1 CYB5R5 CYP17A1 CYP1B1 CYP2R1 CYP7A1 CYRIB CYSTM1 CYTH3 DAGLA DAPK2 DARS2 DBF4 DBF4B DBN1 DBNDD1 DCAF13 DCAF16 DCAF4L2 DCDC2 DCK DCLRE1B DCLRE1C DCST2 DDAH2 DDIAS DDIT3 DDIT4L DDR1 DDX11 DDX39A DDX39B DDX49 DEAF1 DEFB132 DENND4B DENND6B DEPDC1 DEPDC1B DERL3 DESI2 DGKQ DHDH DHPS DHRS13 DHX34 DHX57 DIAPH3 DIO2 DIPK1B DIPK2B DIRAS1 DKK1 DKK3 DKK4 DLG5 DLGAP5 DLK2 DLL4 DMBT1 DMPK DMTF1 DNA2 DNAH1 DNAJA4 DNAJB11 DNAJC5 DNAJC6 DNAJC9 DNASE1 DNASE1L2 DNER DNM1 DNMT1 DNMT3A DNMT3B DOC2B DOCK6 DOK7 DONSON DPCD DPEP1 DPH2 DPH7 DQX1 DRC10 DRC2 DRD4 DSCC1 DSN1 DSTYK DTL DTNA DTYMK DUOX1 DUOX2 DUOXA2 DUSP12 DUSP28 DUSP4 DUSP9 DUT DVL2 DVL3 DXO DYDC2 DYNC1I1 DYNLRB1 DYNLT2 DYRK2 E2F1 E2F2 E2F3 E2F5 E2F8 E4F1 EBF1 ECEL1 ECSCR ECT2 EDA2R EDC3 EDIL3 EEF1A2 EEF1D EEF1E1 EFCAB12 EFNA1 EFNA3 EFNA4 EGLN3 EHD2 EHF EHMT2 EID2B EIF4EBP3 EIF5A2 ELAPOR1 ELFN2 ELOC ELOVL1 ELOVL7 EME1 EME2 EMID1 EMILIN2 ENAH ENGASE ENTPD2 ENTPD6 ENTREP3 EPB41L1 EPHB2 EPPK1 EPRS1 EPS15L1 EPS8L3 ERBB3 ERCC6L ERFE ERICH5 ERMP1 ERP27 ERV3-1 ERVK3-1 ESM1 ESPL1 ETV4 EVPL EXO1 EXOG EXOSC4 EZH2 F13A1 F2RL3 FAAP24 FABP4 FABP5 FABP6 FADS1 FAIM FAM110A FAM111B FAM124B FAM133A FAM162B FAM169A FAM171A2 FAM178B FAM193B FAM219A FAM222A FAM229A FAM241B FAM24B FAM3B FAM50A FAM53A FAM53B FAM78B FANCA FANCD2 FANCE FANCI FASN FAT1 FATE1 FBF1 FBL FBLIM1 FBLL1 FBLN1 FBLN7 FBXL16 FBXL18 FBXL19 FBXL6 FBXL7 FBXL8 FBXO27 FBXO32 FBXO43 FBXO44 FCGBP FDCSP FDPS FEN1 FER1L6 FERMT1 FGD1 FGD6 FGF12 FGFR3 FGFR4 FHIT FHL3 FIGNL1 FIRRM FKBP10 FKBP11 FKBPL FLAD1 FLNA FLNC FLVCR1 FLYWCH2 FMNL3 FMO1 FNDC10 FOCAD FOXC1 FOXD2 FOXK1 FOXM1 FOXN4 FOXQ1 FOXRED2 FOXS1 FRMD3 FRMPD1 FRS3 FRZB FSAF1 FSTL4 FTH1 FUS FUT1 FUT2 FZD2 FZD6 G6PC3 G6PD GABBR2 GABRD GABRE GAL GAL3ST1 GAL3ST4 GALNT10 GALNT18 GAREM2 GAS2L3 GBA1 GBP2 GCNT3 GDPD1 GDPD3 GGA3 GGH GHRHR GINS1 GINS2 GINS3 GINS4 GIPC1 GIT1 GJA1 GJA5 GJC1 GK5 GLA GLDN GLI4 GLIS2 GLMN GLMP GLS GLUL GMNN GNAL GNAZ GNB1L GNG4 GNPAT GNPDA1 GOLGA8A GOLGA8B GOLM1 GOLPH3L GON4L GORAB GPAA1 GPANK1 GPATCH4 GPC3 GPD1L GPIHBP1 GPR158 GPR160 GPR35 GPRIN1 GPSM1 GPX7 GPX8 GRAMD1A GRB7 GREB1 GREB1L GRK3 GRK6 GRPR GSDMB GSDME GSTA4 GSTO2 GTF2IRD1 GTPBP2 GTSE1 GTSF1 GUCY2C GXYLT2 H1-0 H1-2 H1-4 H2AC11 H2AC13 H2AC20 H2AC25 H2AC8 H2AX H2AZ1 H2BC11 H2BC12 H2BC15 H2BC17 H2BC8 H3C10 H3C2 H3C6 H4C12 H4C8 H4C9 HAGHL HAPLN3 HAUS1 HAUS5 HAVCR1 HCFC1 HCN2 HDAC11 HDAC4 HDAC7 HEATR1 HELLS HES4 HES6 HEY1 HEYL HGH1 HGS HHAT HHATL HHIPL2 HIC2 HID1 HIGD1B HJURP HKDC1 HLA-DOB HMGA1 HMGB2 HMGN4 HMGXB3 HMMR HOMER3 HOPX HOXA10 HOXA13 HOXA3 HOXA5 HOXB7 HOXC9 HOXD9 HPS3 HRAS HRCT1 HROB HSD11B2 HSD17B1 HSDL1 HSF1 HSF4 HSP90AB1 HSPA1A HSPA6 HSPB1 HSPB8 HSPG2 HTR1D HTR3A HTRA3 IBSP IDO1 IDUA IFI27L1 IFI27L2 IFT52 IFT80 IFT81 IGF2BP1 IGF2BP2 IGF2BP3 IGHMBP2 IGSF1 IGSF21 IGSF3 IHH IKBKE IKBKG IL11 IL17D IL1R2 IL34 IL3RA IL4I1 ILDR2 ILF2 ILF3 IMPDH1 IMPDH2 INAVA INCENP INHA INKA1 INKA2 INO80E INTS3 INTS8 IP6K1 IPO9 IQANK1 IQCC IQCE IQGAP3 IRAG1 IRAK1 IRGQ IRX3 ISX ITGA11 ITGA2 ITGA3 ITGA6 ITGAE ITGAV ITGB1BP1 ITGB1BP2 ITGB3BP ITGB4 ITLN2 ITPKA ITPR3 JADE2 JAG1 JAG2 JCAD JMJD4 JPH1 JPT1 JRK JRKL JSRP1 JTB KANTR KAT2A KATNIP KAZALD1 KCNE3 KCNE5 KCNF1 KCNIP3 KCNJ11 KCNJ4 KCNJ5 KCNN4 KCNQ1 KCNU1 KCTD1 KCTD17 KCTD7 KDELR3 KDM5B KHDC4 KIAA1549 KIF11 KIF12 KIF14 KIF15 KIF18A KIF18B KIF20A KIF20B KIF21B KIF22 KIF23 KIF24 KIF26B KIF2A KIF2C KIF3A KIF3C KIF4A KIF7 KIFC1 KIFC2 KIRREL2 KISS1 KITLG KIZ KLC2 KLF13 KLHDC7B KLHDC9 KLHL12 KLHL17 KLHL23 KLHL29 KLK4 KMT2B KMT5C KNL1 KNOP1 KNSTRN KNTC1 KPNA2 KPNA7 KRABD3 KRT17 KRT20 KRT23 KRT81 KRT86 KRTAP5-6 KRTCAP2 KSR1 LAD1 LAGE3 LAMA3 LAMA4 LAMA5 LAMB1 LAMB3 LAMC1 LAPTM4B LARGE2 LAYN LBHD2 LCN2 LDLRAD1 LEF1 LEMD2 LENG8 LGALS4 LIG1 LIME1 LIMK1 LIMK2 LIN9 LINGO1 LIPE LLGL1 LMNA LMNB1 LMNB2 LMOD1 LMTK1 LMTK3 LOX LOXL1 LOXL2 LOXL4 LPAR2 LPCAT1 LPCAT2 LPCAT4 LPGAT1 LPL LRFN1 LRFN4 LRP12 LRP4 LRR1 LRRC1 LRRC14 LRRC37A3 LRRC37B LRRC45 LRRC46 LRRC73 LRRN2 LSM11 LSM2 LSM4 LTB LTBP2 LTF LTO1 LY96 LYG1 LYPD1 LYPD3 LYRM4 LYSMD1 LYSMD4 LYZ LZTS1 LZTS2 MAB21L4 MACIR MAD2L1 MAEL MAFA MAFG MAGEA1 MAGEA12 MAGEA3 MAGEA6 MAGEA8 MAGEB17 MAGEC1 MAGEC2 MAGED2 MAGEE1 MAMLD1 MAMSTR MANEAL MANF MAP10 MAP1A MAP1B MAP2 MAP2K6 MAP3K10 MAP3K9 MAP4K2 MAP7D2 MAPK11 MAPK12 MAPK13 MAPK3 MAPK8IP2 MAPK8IP3 MAPT MARCHF3 MARCKS MARK4 MAST2 MAST3 MATCAP1 MATN3 MAVS MAZ MB MBLAC1 MCAM MCCD1 MCF2L MCHR1 MCM10 MCM2 MCM3 MCM4 MCM5 MCM6 MCM7 MCM8 MCRS1 MCTP1 MDC1 MDGA1 MDK MDM4 ME1 ME3 MEA1 MECOM MED22 MEGF8 MELK MELTF MEOX2 MEP1A MESP2 METTL18 METTL27 METTL3 METTL6 MEX3A MFAP2 MFGE8 MFSD6 MGAT5 MGP MICA MICAL1 MICB MIER2 MIOX MIS18A MKI67 MLANA MLLT11 MMP1 MMP10 MMP11 MMP12 MMP14 MMP24 MMP28 MMP9 MN1 MNS1 MOB3B MPP3 MPP7 MPV17 MPZ MPZL1 MRAP2 MRAS MRGBP MRNIP MROH1 MROH6 MRPL24 MRPL9 MRPS21 MRPS23 MSC MSH2 MSI1 MSI2 MSMB MSTO1 MSX1 MT3 MTA3 MTCL2 MTFR2 MTG1 MTHFD1L MTMR11 MTMR7 MTR MUC13 MVD MXD3 MYBL1 MYBL2 MYCN MYH3 MYH4 MYH7B MYL6B MYL9 MYMX MYO15B MYO18B MYO19 MYO1A MYO5C MYO7B MYOF MYRF MZT1 NAA10 NAA40 NAALADL1 NABP2 NAGPA NALF2 NANOS1 NARF NAT14 NAT9 NAV3 NAXE NBL1 NCAPD2 NCAPG NCAPG2 NCAPH NCAPH2 NCDN NCEH1 NCS1 NDC80 NDE1 NDOR1 NDRG1 NDRG3 NDST1 NEB NECAB3 NECTIN1 NECTIN4 NEDD4L NEIL3 NEK2 NELFE NES NETO2 NEU1 NEURL2 NEURL3 NFATC4 NFE2L3 NFKBIL1 NFYA NHP2 NHSL3 NICOL1 NIN NIPAL2 NIPSNAP2 NKD1 NLE1 NMB NME1 NOL12 NOL3 NOP56 NOTCH3 NOX1 NPAS2 NPC1 NPEPL1 NPFFR2 NPLOC4 NPM1 NPM2 NPM3 NPNT NQO1 NR2C2AP NR6A1 NRARP NRBP2 NRCAM NRIP2 NRM NRSN2 NSD2 NSMCE2 NSUN5 NT5DC2 NT5M NTAQ1 NUAK1 NUDCD1 NUDT1 NUDT17 NUF2 NUP107 NUP155 NUP205 NUP210 NUP37 NUP93 NUPR1 NVL NXPH4 OCRL ODAM OGG1 OGT OIP5 OLFML2A OLFML2B OPRPN OR2I1 ORC1 ORC6 OSBP2 OSBPL3 OSBPL7 OSGIN1 OSR2 OTUB2 OTUD3 OTUD6B OXCT1 OXLD1 OXTR P2RY6 P2RY8 P3H4 P4HA2 PABIR2 PABPC1 PABPC1L PABPN1 PACC1 PACS2 PACSIN1 PADI3 PAEP PAFAH1B3 PAGE2B PAGE4 PALD1 PAPLN PAQR4 PAQR5 PAQR6 PAQR8 PARM1 PARP1 PARPBP PARVB PASK PAX8 PBK PCBP4 PCDH17 PCDHB13 PCDHB14 PCDHB16 PCDHGA2 PCED1A PCGF2 PCLAF PCNA PCNX3 PCSK1 PCSK9 PDCD1 PDCD2L PDCD5 PDE5A PDE7A PDGFA PDGFB PDGFD PDGFRB PDGFRL PDIA2 PDLIM7 PDRG1 PDSS1 PDZK1 PDZK1IP1 PEA15 PEG10 PET100 PFDN6 PFKFB2 PFKFB4 PFKM PFKP PFN4 PGAP4 PGBD1 PGBD5 PGC PGF PGGHG PGP PGS1 PHETA2 PHF19 PHLDA3 PHPT1 PHYHIPL PI3 PI4KB PIAS3 PIDD1 PIEZO2 PIF1 PIGC PIGU PIGZ PIK3C2B PIK3R6 PILRB PIMREG PIR PITX1 PKD2L1 PKDCC PKIB PKM PKMYT1 PKN1 PKN3 PLA2G1B PLA2G4C PLA2G6 PLAC9 PLAU PLCB1 PLCD3 PLCE1 PLCG1 PLCH2 PLCXD1 PLEC PLEKHG2 PLEKHG4 PLEKHG5 PLK1 PLK4 PLN PLOD3 PLP2 PLPPR1 PLPPR2 PLVAP PLXDC1 PLXNA1 PLXNA3 PLXNC1 PLXND1 PM20D2 PMF1 PNCK PNMA1 PNMA3 PNMA5 POC1A PODXL POGK POGZ POLA1 POLA2 POLD1 POLE2 POLG2 POLM POLR1A POLR1G POLR2K POP1 POPDC2 POPDC3 PORCN POSTN POU2AF3 POU5F1 PPCDC PPFIA3 PPIH PPIP5K1 PPM1F PPOX PPP1R13L PPP1R14B PPP1R14C PPP1R14D PPP1R16A PPP1R1B PPP1R35 PPP1R37 PPP2R2C PPP2R3B PRAG1 PRAME PRAMEF4 PRCC PRDM15 PRELID2 PRIM1 PRIM2 PRKCA PRKCD PRKD1 PRKDC PRKRIP1 PRMT2IP PRMT3 PROSER3 PRPF3 PRPF40B PRR11 PRR12 PRR15 PRR19 PRR3 PRR36 PRR5L PRR7 PRRT3 PRRX1 PRSS2 PRTFDC1 PRUNE1 PRX PRXL2B PSKH1 PSMA6 PSMB4 PSMC3IP PSMD10 PSMD4 PSMG3 PSPH PSRC1 PTCD1 PTGDR2 PTGES PTGFRN PTHLH PTK7 PTP4A3 PTPDC1 PTPN14 PTPRG PTTG1 PUF60 PUS7 PUSL1 PWWP2B PXYLP1 PYCARD PYCR1 PYCR2 PYGB PYGO2 QPCT QPCTL QRICH2 QTGAL RAB11FIP4 RAB24 RAB34 RAB3A RAB3B RAB3D RAB6B RABIF RABL6 RAC3 RACGAP1 RAD18 RAD51 RAD51AP1 RAD54L RAD9A RADX RALGPS1 RALY RAMP1 RAP1GAP RAP2A RAPGEF3 RAPGEFL1 RARRES1 RASAL2 RASD2 RASEF RASGRF2 RASL12 RAVER2 RBCK1 RBIS RBL1 RBM12B RBM24 RBM3 RBP2 RBP7 RCC2 RCCD1 RCN2 RCOR3 RDM1 RECQL4 RECQL5 REEP2 REEP4 REG1A REG3A RELL2 REN REPIN1 RERG RFC3 RFC4 RFLNA RFX5 RFXANK RGL2 RGL3 RGS5 RHBDF1 RHBDF2 RHBDL1 RHBDL3 RHEBL1 RHNO1 RHOBTB1 RHOBTB2 RHPN1 RIBC2 RIPPLY3 RMI2 RNASE1 RNF144A RNF157 RNF187 RNF207 RNF213 RNF215 RNF227 RNF24 RNF43 RNF44 RNF8 RNPC3 ROBO1 ROBO3 RPL10L RPL17 RPL22L1 RPL23A RPL30 RPL38 RPL39L RPL8 RPS10 RPS17 RPS19 RPS21 RPS5 RPS6KL1 RPSA RRAGD RRM1 RRM2 RRP9 RRS1 RSRP1 RTL10 RTN2 RTN4RL1 RTN4RL2 RUSC1 S100A10 S100A11 S100A3 S100A6 S100P SAC3D1 SACK1D SACK1H SAE1 SALL2 SAMD1 SAMD10 SANBR SAPCD2 SASS6 SBF1 SBSPON SCAMP3 SCAMP5 SCARA3 SCGB2A1 SCGN SCML2 SCN4B SCNM1 SCRIB SCUBE1 SCUBE2 SCX SDF2L1 SELENOM SEMA3B SEMA3F SEMA3G SEMA4F SEMA5B SEMA6C SEMA7A SEPTIN8 SERHL2 SERPINE2 SERPINH1 SERPINI1 SESTD1 SETD4 SETDB1 SEZ6 SEZ6L2 SF3A2 SF3B4 SFI1 SFN SFRP2 SFRP4 SFSWAP SGO1 SGO2 SH2B2 SH2D3A SH3BP5L SH3PXD2B SH3RF3 SHARPIN SHC1 SHCBP1 SHISA4 SHLD1 SIGLEC15 SIPA1L2 SIPA1L3 SIRAL2 SIRT7 SIX2 SKA1 SKA3 SKP2 SLC12A7 SLC16A11 SLC16A14 SLC16A3 SLC17A9 SLC1A3 SLC1A4 SLC1A5 SLC22A11 SLC22A12 SLC22A15 SLC22A23 SLC22A31 SLC22A4 SLC22A5 SLC25A12 SLC25A19 SLC25A29 SLC25A35 SLC25A39 SLC26A11 SLC26A2 SLC26A6 SLC29A1 SLC29A2 SLC29A4 SLC2A1 SLC2A5 SLC2A6 SLC30A3 SLC35E4 SLC35F2 SLC36A1 SLC38A1 SLC38A11 SLC38A12 SLC38A5 SLC38A6 SLC39A10 SLC39A4 SLC39A7 SLC41A1 SLC41A3 SLC44A3 SLC44A4 SLC44A5 SLC45A4 SLC4A11 SLC4A2 SLC4A3 SLC50A1 SLC51B SLC52A2 SLC52A3 SLC5A11 SLC68A1 SLC6A8 SLC6A9 SLC75A1 SLC7A1 SLC7A10 SLC7A11 SLC9A3 SLC9D1 SLCO2A1 SLF2 SLX4 SMAGP SMARCA4 SMARCD1 SMARCD3 SMC2 SMC4 SMG5 SMG9 SMIM29 SMIM31 SMIM32 SMKR1 SMO SMOC2 SMOX SMPX SMYD2 SMYD3 SMYD5 SNAI2 SNAP25 SNCAIP SNCG SNORC SNRNP70 SNRPA SNRPB SNRPC SNRPD1 SNRPD2 SNRPE SNRPN SNX22 SNX27 SNX8 SOCS7 SORT1 SOWAHA SOX12 SOX13 SOX18 SOX2 SOX4 SOX9 SP5 SPAG4 SPAG5 SPARC SPARCL1 SPATA21 SPATA25 SPATC1L SPATS2 SPC24 SPC25 SPDEF SPDL1 SPECC1 SPHK1 SPIN4 SPINDOC SPINK1 SPOCK1 SPON2 SPP1 SPRING1 SPSB2 SQLE SQSTM1 SRC SRGAP2 SRM SRRM3 SSC4D SSR2 SSX1 ST14 ST6GALNAC4 STAMBPL1 STC1 STC2 STEAP2 STIL STIP1 STK11IP STK39 STMN1 STMN3 STOX1 STPG3 STRC STRIP2 STX10 STX1A STX6 STXBP4 STXBP6 SUCO SUGP2 SULF1 SULT1C2 SUPT3H SUSD4 SUV39H1 SUV39H2 SV2A SYCE3 SYNE4 SYNGR1 SYNM SYP SYT3 SYT8 TACC3 TAF1A TAF6 TAGLN2 TAOK2 TAP1 TARBP1 TBC1D13 TBC1D16 TBC1D22B TBC1D31 TBC1D3L TBC1D7 TBCC TBKBP1 TBX10 TBX19 TBX2 TBX4 TCAP TCEAL9 TCERG1 TCF15 TCF19 TCF3 TCF7 TCHP TCOF1 TCTN2 TDRD10 TDRKH TEAD2 TEAD4 TEDC2 TEPSIN TERT TES TESC TESMIN TET3 TEX11 TFRC TGFB2 THAP8 THBS3 THBS4 THEM5 THOC5 THSD7A THY1 TIGD1 TIGD3 TIGD5 TIMELESS TINAG TIPIN TJAP1 TK1 TKT TLCD1 TLCD3A TLCD5 TLDC2 TLE6 TLX1 TM4SF20 TMC5 TMED3 TMEM101 TMEM106C TMEM119 TMEM120B TMEM132A TMEM147 TMEM150B TMEM151A TMEM163 TMEM164 TMEM169 TMEM178A TMEM184B TMEM198 TMEM201 TMEM237 TMEM255A TMEM267 TMEM45B TMEM54 TMEM65 TMEM74 TMEM74B TMEM79 TMEM81 TMEM9 TMEM91 TMEM98 TMIE TMPRSS9 TMSB10 TMSB15A TNFAIP6 TNFRSF11A TNFRSF18 TNFRSF21 TNFRSF25 TNFRSF4 TNFRSF9 TNFSF4 TNFSF9 TNNC1 TNNI2 TNNT1 TOMM40 TOMM40L TONSL TOP2A TOP6BL TOPBP1 TOR3A TP53I11 TP53I3 TP73 TPBGL TPCN1 TPD52L2 TPGS2 TPM2 TPR TPX2 TRABD2A TRAF2 TRAF5 TRAIP TRAM1L1 TREM2 TRIB2 TRIL TRIM11 TRIM16 TRIM25 TRIM28 TRIM31 TRIM45 TRIM47 TRIM50 TRIM52 TRIM54 TRIM6 TRIM65 TRIM66 TRIM71 TRIP13 TRMT1 TRMU TRNP1 TROAP TRPC1 TRPM2 TSACC TSC1 TSEN54 TSNARE1 TSPAN10 TSPAN15 TSPAN17 TSPAN5 TSPAN8 TSPO2 TSSK6 TTC13 TTC39A TTC9 TTF2 TTK TTL TTLL1 TTLL3 TTLL4 TTYH2 TTYH3 TUBA1B TUBA4B TUBB2B TUBB4A TUBG1 TUBG2 TUFT1 TULP3 TWIST1 TWNK TXNRD1 TYMS TYRO3 UAP1L1 UBAP2L UBE2O UBE2Q1 UBE2Q2 UBE2S UBE2T UBL4A UBQLN4 UBXN11 UCHL1 UCK2 UCN UFC1 UGT1A10 UGT1A6 UGT2B11 UHRF1 ULBP2 ULK4 UNC119B UNC5B UNK UNKL UPF3B UPK3A UQCC2 UQCC6 USF1 USP21 USP35 USP54 UVSSA UXS1 VAMP1 VARS1 VAT1 VCAN VDR VEGFD VIL1 VLDLR VNN2 VPS28 VPS33A VPS45 VPS72 VRK1 VSIG1 VSIG10 VSIG10L VSTM4 VWA7 VWF WASF1 WASHC5 WBP1 WDCP WDHD1 WDR4 WDR54 WDR62 WDR76 WDR83 WDR90 WDR91 WFS1 WHR1 WHRN WIPF3 WNK4 WNT3A WNT5A WNT6 WSCD1 XK XPO5 XRCC1 XRCC2 XRCC3 XTBD1 XXYLT1 YBX2 YEATS2 YJEFN3 YKT6 ZBED8 ZBTB12 ZBTB26 ZBTB40 ZBTB41 ZBTB45 ZBTB7B ZBTB9 ZC2HC1A ZC3H3 ZC3HAV1L ZDHHC13 ZFAT ZFP41 ZFP62 ZFP69B ZFPL1 ZFTRAF1 ZGPAT ZIC2 ZIC5 ZKSCAN3 ZMIZ2 ZMYND19 ZNF107 ZNF117 ZNF14 ZNF142 ZNF16 ZNF165 ZNF174 ZNF205 ZNF213 ZNF219 ZNF229 ZNF239 ZNF251 ZNF28 ZNF282 ZNF296 ZNF300 ZNF320 ZNF335 ZNF341 ZNF354A ZNF385D ZNF404 ZNF43 ZNF432 ZNF449 ZNF467 ZNF468 ZNF473 ZNF486 ZNF490 ZNF503 ZNF512 ZNF512B ZNF514 ZNF517 ZNF525 ZNF526 ZNF530 ZNF532 ZNF544 ZNF550 ZNF555 ZNF563 ZNF572 ZNF579 ZNF580 ZNF581 ZNF589 ZNF600 ZNF605 ZNF607 ZNF618 ZNF623 ZNF646 ZNF648 ZNF668 ZNF669 ZNF675 ZNF687 ZNF692 ZNF696 ZNF7 ZNF703 ZNF704 ZNF706 ZNF707 ZNF71 ZNF736 ZNF738 ZNF740 ZNF761 ZNF775 ZNF783 ZNF785 ZNF789 ZNF792 ZNF8 ZNF813 ZNF83 ZNF841 ZNF862 ZNF865 ZNF888 ZP3 ZSCAN16 ZSCAN2 ZSCAN31 ZSCAN9 ZSWIM1 ZSWIM5 ZSWIM9 ZWILCH ZWINT

Column: 13402_2025_1147_MOESM6_ESM.xlsx-Table_S4_3_Venn-Only_Scissor
Genes (250): ABHD5 ACAT2 ADRM1 AGT AHCY AKR1B1 AKR1C1 ALDH1A1 ALDH3A2 ANGPTL3 ANGPTL8 AP1S1 APOA2 APOE ARF1 ARFGAP3 ARL4D ARPC5 ATF3 ATG3 ATP5F1A ATP5F1C ATP5IF1 ATP5MC3 AZIN1 BACE2 BEX3 BHLHE40 BNIP3 BNIP3L CALR CAMK1 CANX CAPZB CAV2 CBR1 CCDC47 CCND1 CD47 CD99 CEBPG CENPN CES1 CFDP1 CHI3L1 CNIH1 CNN3 COA7 COPS3 CP CXCL2 CXCL6 CYCS CYRIB DARS1 DDX21 DDX24 DEK DEPP1 DERL1 DHCR7 DHFR DHRS2 DIO1 DKC1 DMAC1 DNAJA1 DNAJB1 DPP4 DUSP1 DYNLT3 EBP ECHDC1 EGR1 EIF1AY EIF3A EIF4A2 EIF4EBP1 EIF5 ELF3 EMC2 EMC7 EPHX1 EPRS1 FADS2 FDFT1 FGF21 FGL1 FKBP3 FN1 FOS FTL G0S2 GALE GALK1 GDF15 GGCT GNG5 GPS1 GPX2 GPX4 GSTM3 GUCA2B GUSB H1-0 H2AC6 H2AJ H2AZ1 H2AZ2 H3-3A H3-3B H4C3 HCFC1R1 HERPUD1 HEXA HLA-DRB1 HLTF HMGB3 HMGCS1 HMOX1 HNRNPAB HSPE1 HYI IER2 IFI27 IFIT2 IFITM3 IFRD1 IL32 ILK INSIG2 IRF1 JUN KLF10 KLF6 LACTB2 LAP3 LARP6 LY6K MACROH2A1 MAP1LC3B MAP3K20 MCL1 MCRIP2 MDH1 MDM2 MEAF6 MESD METTL26 MGST1 MMP24OS MRPS18B MT2A MTCH2 MTDH MYC NAA20 NANS NARS1 NASP NDUFV1 NEDD9 NFKBIA NFKBIZ NIFK NIPSNAP1 NOLC1 NUCB2 NUCLEOLIN NUSAP1 OASL OCIAD2 ORM1 P4HB PAGE2 PAICS PCM1 PDIA3 PGAM1 PHB1 PHGDH PHYH PLCG2 PLIN2 PPIB PPP1CA PRPSAP1 PSMB3 PTGR1 PTMA RAB5IF RB1CC1 RBM8A RFC1 RGS9 RHOA RPL15 RPL39 RTCB SAA1 SBDS SCD SDC2 SDCBP SELENOH SELENOP SEM1 SEPHS2 SERPINA1 SERPINB1 SLBP SLC25A5 SLC3A2 SLC43A3 SMC3 SNRPD3 STEAP1 SUPV3L1 TARS1 TCEA3 TENT5A TGIF1 THBS1 TMEM123 TMEM141 TMEM176A TMEM45A TMEM70 TMEM97 TP53BP2 TPST2 TRIB1 TRIR TSPAN4 TUBA3C TUBB4B TUT4 TXNDC12 UBC UBE2I UBE2V2 UQCRC1 USP1 VBP1 VCP VDAC3 WASHC3 ZFAND2A ZNF428 ZNF644

Column: 13402_2025_1147_MOESM6_ESM.xlsx-Table_S4_3_Venn-Only_Tumor
Genes (1195): A4GALT AARS2 ABCA3 ABCA7 ABCD1 ABLIM2 ACBD6 ACE ACHE ACSL4 ACSL6 ACSM1 ACSS1 ACTG2 ACTN2 ADAM23 ADAMDEC1 ADAMTS12 ADAMTS16 ADAMTS7 ADCK5 ADGRG1 ADGRG5 ADGRL1 ADRA2C AFP AGBL2 AGO2 AHNAK2 AIF1L AJM1 AKAP8L ALDOA ALOX15B ALPI ALS2CL ANGPT1 ANKFN1 ANKRD13D ANKRD29 ANKRD65 ANKS6 ANO9 ANXA13 AP1G2 AP3M2 APOC2 APOD AQP10 AQP8 ARFGEF3 ARG2 ARHGAP33 ARHGAP4 ARHGEF11 ARHGEF2 ARHGEF3 ARHGEF37 ARMC12 ARRDC2 ARSI ASAP2 ASAP3 ASIC1 ASIC3 ATAD2 ATP1A2 ATP1B1 ATP8B3 AVIL AXIN2 B3GALNT2 B3GNT3 B4GALNT2 B9D1 BAHCC1 BBC3 BCAM BCAN BCAS1 BCAT2 BCL6B BEX2 BHLHA15 BICDL1 BIK BIRC3 BLM BMP4 BMP8B BOLA3 BORCS8 BRICD5 BRIP1 BRME1 BSPRY BTN2A2 BUB1B C14orf132 C14orf93 C1QL1 C1QTNF12 C1QTNF3 C1QTNF6 C1orf198 C20orf204 C3orf18 C9orf152 C9orf40 CA12 CA4 CA5B CABIN1 CABLES2 CABYR CACNB3 CACNG4 CAMK2N2 CAP2 CAPN12 CAPN2 CAPN8 CAPS CARNS1 CAVIN3 CBLN1 CBR3 CBX4 CBX8 CCDC107 CCDC138 CCDC14 CCDC15 CCDC187 CCDC191 CCDC80 CCDC86 CCDC9B CCER2 CCHCR1 CCL13 CCL15 CCL26 CCL28 CCN3 CCND2 CCNO CCNP CD200 CD248 CD34 CDCA7 CDH11 CDH16 CDH24 CDH6 CDIN1 CDK5RAP3 CDKN2B CEACAM19 CEACAM20 CEBPA CEL CELSR1 CEMIP CENATAC CEP295 CEP89 CHAF1A CHD3 CHGB CHN1 CHODL CHST10 CHST11 CILK1 CIZ1 CLCN7 CLDN15 CLDN7 CLDND2 CLIC3 CLIP2 CLN6 CLTCL1 CNFN CNIH3 CNN1 CNNM1 COG2 COL15A1 COL1A1 COL1A2 COL21A1 COL22A1 COL2A1 COL4A1 COL4A2 COL5A1 COL5A2 COL6A3 COL7A1 COL8A1 COL9A2 COL9A3 COMP CORO2A COX4I2 COX6C CPD CPE CPLX1 CPLX2 CPNE5 CPNE7 CRACDL CRACR2B CREB3L1 CREB3L4 CRELD2 CRIP3 CRIPTO CRLF1 CRMP1 CROCC CRYBA2 CRYGS CS CSKMT CSPG4 CSPP1 CST1 CST2 CTLA4 CTNNA2 CTSK CUL7 CUL9 CXCL17 CYP17A1 CYP1B1 CYP2R1 DAPK2 DBN1 DBNDD1 DCAF4L2 DCDC2 DCST2 DDIT4L DDR1 DEFB132 DERL3 DESI2 DGKQ DHPS DIO2 DIPK1B DIPK2B DKK1 DKK4 DLG5 DLL4 DMBT1 DMPK DMTF1 DNAH1 DNASE1 DNASE1L2 DOC2B DOK7 DONSON DPEP1 DRD4 DSTYK DTNA DUOX1 DUOX2 DUOXA2 DUSP28 DUSP4 DUSP9 DXO DYDC2 DYNC1I1 DYNLT2 E4F1 EBF1 ECEL1 ECSCR EDA2R EEF1A2 EEF1D EFCAB12 EHD2 EHF EID2B ELFN2 ELOVL7 EME2 EMID1 EMILIN2 ENGASE ENTPD2 EPB41L1 EPHB2 EPPK1 EPS15L1 ERICH5 ERP27 ERV3-1 ESM1 EVPL EXOSC4 F13A1 F2RL3 FAAP24 FABP4 FAM110A FAM124B FAM162B FAM169A FAM171A2 FAM222A FAM229A FAM3B FAM53A FAM53B FASN FAT1 FATE1 FBLIM1 FBLL1 FBLN1 FBLN7 FBXL16 FBXL18 FBXL8 FBXO27 FBXO32 FBXO44 FER1L6 FERMT1 FGD1 FGD6 FGF12 FGFR3 FHIT FIRRM FKBP10 FKBP11 FLNA FMNL3 FMO1 FNDC10 FOXC1 FOXN4 FOXQ1 FOXS1 FRMD3 FRMPD1 FRS3 FRZB FSAF1 FSTL4 FUS FUT1 FUT2 FZD2 FZD6 GABRD GABRE GAL GAL3ST4 GALNT18 GAREM2 GDPD3 GHRHR GINS4 GIPC1 GJA1 GJC1 GK5 GLI4 GLIS2 GMNN GNAL GNG4 GNPAT GOLGA8A GOLGA8B GOLM1 GOLPH3L GON4L GPANK1 GPC3 GPR158 GPR160 GPR35 GPSM1 GPX8 GRB7 GREB1 GREB1L GRK3 GRPR GSDMB GSTA4 GSTO2 GTF2IRD1 GXYLT2 H1-0 H1-2 H1-4 H2AC11 H2AC13 H2AC20 H2AC8 H2BC11 H2BC12 H2BC15 H2BC17 H2BC8 H3C10 H3C2 H3C6 H4C12 H4C8 H4C9 HAPLN3 HES6 HEY1 HEYL HHAT HHATL HIC2 HID1 HIGD1B HKDC1 HLA-DOB HOPX HOXA10 HOXA13 HOXA3 HOXA5 HOXB7 HPS3 HSD11B2 HSD17B1 HSF4 HSPG2 HTR1D HTR3A IDO1 IDUA IFI27L1 IFT81 IGF2BP1 IGF2BP2 IGSF1 IGSF21 IHH IKBKG IL17D IL1R2 IL34 IL3RA INAVA INHA INKA1 INKA2 INO80E INTS3 IQANK1 IQCE IRAG1 IRX3 ISX ITGA11 ITGA2 ITGA3 ITGA6 ITGAE ITGB1BP2 ITGB4 ITPKA ITPR3 JADE2 JAG1 JAG2 JCAD JMJD4 JPH1 JRK JRKL JSRP1 JTB KAT2A KATNIP KCNE3 KCNE5 KCNIP3 KCNJ4 KCNJ5 KCNN4 KCNQ1 KCNU1 KCTD1 KDM5B KIAA1549 KIF12 KIF21B KIF24 KIF26B KIF7 KIFC2 KIRREL2 KIZ KLF13 KLHDC7B KLHDC9 KLHL12 KLHL29 KLK4 KMT5C KNL1 KNSTRN KPNA7 KRT23 KRT81 KRT86 KRTAP5-6 LAD1 LAMA3 LAMA4 LAMA5 LAMB3 LAMC1 LARGE2 LAYN LBHD2 LCN2 LDLRAD1 LEF1 LEMD2 LENG8 LIG1 LIME1 LIMK2 LINGO1 LIPE LMOD1 LMTK1 LMTK3 LOXL1 LOXL2 LPAR2 LPCAT4 LPGAT1 LRFN1 LRP12 LRRC37A3 LRRC37B LRRC45 LRRC46 LRRC73 LSM11 LTB LTBP2 LTF LTO1 LYPD1 LYPD3 LYSMD4 LZTS1 LZTS2 MAB21L4 MAFA MAGEA1 MAGEA8 MAGEB17 MAGEC1 MAGEC2 MAGEE1 MAMLD1 MANEAL MAP10 MAP1A MAP1B MAP2 MAP2K6 MAP3K10 MAP7D2 MAPK11 MAPK13 MAPK8IP2 MARCHF3 MARK4 MAST3 MATCAP1 MAZ MB MBLAC1 MCAM MCCD1 MCF2L MCHR1 MCTP1 MDGA1 MDM4 ME3 MEA1 MECOM MEGF8 MELTF MEOX2 MFGE8 MGP MICA MICB MIER2 MIOX MIS18A MLANA MLLT11 MMP11 MMP24 MMP28 MN1 MNS1 MOB3B MRAP2 MRAS MRNIP MROH1 MROH6 MRPL24 MSC MSI1 MSI2 MSMB MSX1 MT3 MTG1 MTMR11 MTMR7 MTR MUC13 MYH3 MYH4 MYH7B MYL9 MYMX MYO15B MYO1A MYO5C MYO7B MYOF MYRF NAALADL1 NANOS1 NAT14 NAV3 NBL1 NCEH1 NCS1 NDE1 NDST1 NEB NEDD4L NES NEURL2 NEURL3 NFATC4 NFKBIL1 NICOL1 NIN NIPAL2 NIPSNAP2 NKD1 NOL3 NOTCH3 NOX1 NPFFR2 NPM3 NPNT NRARP NRBP2 NRIP2 NRSN2 NT5M NUAK1 ODAM OGT OLFML2A OPRPN OR2I1 OSBPL7 P2RY6 P3H4 P4HA2 PABIR2 PABPC1L PABPN1 PACSIN1 PAGE4 PALD1 PAPLN PAQR5 PAQR6 PAQR8 PARM1 PARVB PASK PCBP4 PCDH17 PCDHB13 PCDHB16 PCDHGA2 PCGF2 PCNX3 PCSK1 PDCD1 PDE5A PDGFA PDGFB PDGFD PDGFRB PDGFRL PDIA2 PDLIM7 PDZK1 PEA15 PEG10 PET100 PFDN6 PFKFB2 PGAP4 PGBD5 PGC PGGHG PGP PHETA2 PHLDA3 PHYHIPL PI3 PIAS3 PIDD1 PIEZO2 PIK3C2B PILRB PIMREG PITX1 PKD2L1 PKDCC PKN1 PKN3 PLA2G1B PLA2G4C PLA2G6 PLAC9 PLAU PLCE1 PLCH2 PLEC PLEKHG2 PLEKHG4 PLEKHG5 PLPPR1 PLPPR2 PLVAP PLXDC1 PLXNA3 PLXNC1 PLXND1 PMF1 PNMA3 PNMA5 POC1A PODXL POGZ POLM POLR1A POP1 POPDC2 POPDC3 PORCN POU2AF3 POU5F1 PPCDC PPIP5K1 PPM1F PPOX PPP1R1B PPP1R35 PPP1R37 PPP2R3B PRAG1 PRAME PRAMEF4 PRKCA PRKD1 PRMT2IP PRR15 PRR36 PRR5L PRRX1 PRUNE1 PRX PSKH1 PSMA6 PSMD10 PTCD1 PTGDR2 PTGES PTK7 PTP4A3 PTPN14 PTPRG PXYLP1 PYCR1 QPCT QRICH2 RAB11FIP4 RAB34 RAB3A RAB3D RAB6B RABL6 RAC3 RALGPS1 RAPGEF3 RAPGEFL1 RARRES1 RASAL2 RASD2 RASEF RASGRF2 RASL12 RAVER2 RBIS RBM12B RBM24 RBP2 RBP7 RCCD1 RCOR3 REEP2 REG1A REG3A RELL2 REN REPIN1 RERG RFC3 RFLNA RFX5 RGL2 RGL3 RGS5 RHBDF1 RHBDF2 RHBDL1 RHBDL3 RHOBTB2 RIPPLY3 RNF144A RNF187 RNF207 RNF213 RNF215 RNF43 RNPC3 ROBO3 RPL17 RPL22L1 RPL23A RPL30 RPS10 RPS17 RPS19 RPS6KL1 RSRP1 RTL10 RTN4RL1 RTN4RL2 S100A3 S100A6 S100P SACK1H SALL2 SBSPON SCAMP5 SCARA3 SCGB2A1 SCN4B SCUBE1 SCUBE2 SCX SEMA3B SEMA3G SEMA4F SEMA5B SEMA6C SEMA7A SERPINI1 SETD4 SETDB1 SEZ6 SEZ6L2 SF3A2 SFI1 SFRP4 SH2B2 SH2D3A SH3BP5L SH3RF3 SHISA4 SIGLEC15 SIPA1L3 SIRAL2 SLC16A14 SLC17A9 SLC22A11 SLC22A12 SLC22A23 SLC22A31 SLC22A4 SLC25A12 SLC25A29 SLC25A35 SLC26A2 SLC29A1 SLC29A2 SLC29A4 SLC2A6 SLC30A3 SLC35E4 SLC35F2 SLC38A11 SLC38A5 SLC39A4 SLC44A3 SLC44A4 SLC44A5 SLC45A4 SLC4A3 SLC52A3 SLC68A1 SLC6A8 SLC6A9 SLC7A10 SLC9A3 SLF2 SLX4 SMAGP SMARCA4 SMIM31 SMIM32 SMKR1 SMO SMOC2 SMPX SNAI2 SNAP25 SNCAIP SNCG SNORC SNRPN SNX22 SNX27 SOWAHA SOX13 SOX18 SOX9 SP5 SPARC SPATA21 SPATA25 SPDEF SPECC1 SPOCK1 SRRM3 SSC4D ST14 STC1 STEAP2 STMN3 STOX1 STPG3 STRC STX10 STXBP6 SUGP2 SULF1 SUSD4 SV2A SYCE3 SYNE4 SYNGR1 SYNM SYP SYT3 TAF1A TAF6 TAOK2 TAP1 TBC1D13 TBC1D31 TBC1D3L TBKBP1 TBX10 TBX2 TBX4 TCAP TCF15 TCF7 TDRD10 TDRKH TEPSIN TERT TES TESMIN TET3 TEX11 TGFB2 THBS3 THBS4 THEM5 THSD7A THY1 TIGD1 TIGD3 TLCD5 TLDC2 TLE6 TLX1 TM4SF20 TMEM119 TMEM132A TMEM169 TMEM198 TMEM201 TMEM45B TMEM74 TMEM74B TMEM91 TMIE TMPRSS9 TMSB15A TNFAIP6 TNFRSF11A TNFRSF18 TNFRSF25 TNFRSF9 TNFSF4 TNFSF9 TNNC1 TOP6BL TOR3A TP53I11 TP73 TPBGL TPR TRABD2A TRAM1L1 TRIB2 TRIL TRIM31 TRIM47 TRIM50 TRIM52 TRIM6 TRIM66 TRIM71 TRPM2 TSACC TSC1 TSNARE1 TSPAN10 TSPAN5 TSPAN8 TSSK6 TTC13 TTC9 TTLL3 TTYH2 TUBB4A TUFT1 TWIST1 TWNK UBE2Q1 UBL4A UGT1A10 UGT1A6 UGT2B11 ULK4 UQCC2 USP35 UVSSA UXS1 VAMP1 VARS1 VDR VEGFD VIL1 VPS28 VSIG1 VSTM4 VWA7 VWF WASHC5 WBP1 WDR54 WDR83 WDR90 WFS1 WHR1 WHRN WIPF3 WNK4 WNT3A WNT5A WNT6 WSCD1 XK XRCC1 XXYLT1 YBX2 ZBTB45 ZBTB7B ZBTB9 ZDHHC13 ZFAT ZFP62 ZFPL1 ZGPAT ZIC5 ZNF107 ZNF117 ZNF14 ZNF16 ZNF165 ZNF219 ZNF229 ZNF251 ZNF28 ZNF282 ZNF300 ZNF335 ZNF354A ZNF385D ZNF404 ZNF43 ZNF432 ZNF449 ZNF467 ZNF468 ZNF486 ZNF490 ZNF503 ZNF512 ZNF512B ZNF517 ZNF525 ZNF526 ZNF550 ZNF555 ZNF563 ZNF572 ZNF579 ZNF600 ZNF607 ZNF618 ZNF623 ZNF646 ZNF648 ZNF668 ZNF669 ZNF675 ZNF687 ZNF7 ZNF703 ZNF704 ZNF707 ZNF738 ZNF740 ZNF783 ZNF813 ZNF862 ZNF888 ZSCAN16 ZSCAN31 ZSWIM5 ZSWIM9 ZWILCH
